Paper: PMC5517520 (part 55 of 64)
Source: Rummagene, which extracts columns of genes from supplementary tables. Genes are given as human symbols even where the study used another organism, and not in the table's order.

Column: 41598_2017_5960_MOESM3_ESM.xlsx-Supplementary_Table_3-Unnamed_158
Caption: kinase substrates from PhosphoSitePlus6, we generated high, medium and low stringency consensus motifs for **3**  Supplementary Table 3
Genes (1120): CDKN2AIP, SLC9C1, THY1, MUC3A, IGSF23, RALGAPA1, BRSK2, LRAT, ADAM33, PROCA1, TUT1, CLXN, BNC2, MAGEA12, ICE2, CLASP1, DPEP3, ITSN1, ASTN2, XKR7, PCNX2, SSH1, WHRN, OR10G6, PPRC1, CEACAM7, APAF1, KCNJ15, CHD4, SLC44A5, MAST4, MMUT, NEK3, TNN, ZNF106, FHDC1, AFG2A, TTN, EME1, FAAP100, LIPT1, PAPOLG, ATF5, OR4D5, TOGARAM1, CDH22, ERCC3, GPAM, ANKIB1, CHERP, CLK4, DNAH8, SOX11, AKAP11, MED12L, CCDC144A, ANOS1, AGBL1, NAIP, FAM90A22, HEY2, MLXIP, USF3, NXN, AJM1, MUC17, PRDX1, GLDC, SLC28A1, MRPS35, CFTR, GTSE1, COQ4, ORC3, TSGA10IP, SLC9C2, NLRC4, WDR64, HAUS8, FAM186A, CYP3A5, ENKD1, PNN, ESPL1, EIF2AK3, POLI, CPNE1, NHERF4, PRSS56, KDM2A, ARPP21, ICA1L, MATCAP1, PWWP3B, COBL, PIGO, EHBP1, CDCP2, ADAM10, BMPER, CYP27A1, SFTA2, DAPK3, VIP, MUC16, USP54, DGKD, ANKAR, HTT, EBLN2, RNASE11, GPR146, OR13J1, PSG7, CEP89, MACF1, TBC1D25, DLEU7, KNG1, FASTK, USH2A, OGDHL, ALPK3, TRIO, ARMC8, OR1S1, SREBF1, SCLT1, TAF1C, PAF1, COLGALT2, MED13L, ZNF358, PPP1R15B, PPFIA2, ALAS2, CNTNAP2, PLEKHO1, VPS13D, CDK5RAP1, CYP20A1, YAP1, PALMD, PUS7L, SBF1, BRSK1, NLRP4, RFX2, TGIF1, AK9, PCNX1, FAM90A9, OSBP, ADGRG4, CDK17, UGT2B7, IRS1, SPANXA1, CIROZ, ZNF804A, LRPPRC, SCML1, MEF2A, MYH13, TLR3, RRP8, SPATA31H1, HPSE, STAG2, GSDME, ESYT2, IL10RA, RETREG2, PRKAR1B, MTMR7, CD5, MAGEA1, LRRC8A, PLEKHH1, FASTKD5, PPFIA3, CAPN8, ZNF84, RIMS4, LARGE1, SH3BP1, VPS8, ATRIP, TRIP12, CCDC170, SPANXD, GPR25, CNMD, SYT16, GBP5, CEP104, ZC3H13, PDZD2, BRWD3, SLITRK5, NUP210, ATP10A, FAM171B, OMG, MRTFB, UVSSA, TRIM28, ITPKB, PRUNE2, MYH6, LRRIQ1, GOLGA4, LARP1B, PDE11A, MTMR12, FBN3, PLEKHG2, PRODH2, ILDR1, KLRG2, TRIM10, NCKAP1, ADGRF5, MYH15, GAREM1, FREM1, TFDP2, ACBD5, FOXI3, MLXIPL, LTN1, MYH1, STMN4, MRGPRD, AMOTL2, TFE3, TYW2, TTC14, ARHGAP32, MAST1, NKTR, OR5I1, UNC5B, SPTB, GPR61, PEX6, FAM199X, LATS2, ARHGEF26, INHBC, GALNT14, RAD21, KASH5, TEX28, SPAG4, AGAP9, TAPBP, ADCY10, CDH13, TUB, UNC80, FRS3, TEX22, NGDN, TMEM268, RGL1, FSIP2, PPP1R12A, FRYL, TCF15, NOL4, FAM90A7, GOLGB1, KIF26A, SRRM4, CACNB1, DPEP2, IGF2R, PCDHGC5, ATG4B, KITLG, SPTBN5, ATR, NDRG2, CACNB2, COQ10B, GFRAL, FBRSL1, DTNB, CUL4A, SYNE1, SPTA1, RIC3, ING2, MYLK, MET, RANBP2, TXNL1, GRAMD1A, AHDC1, ITSN2, HERC3, FAM90A14, TRPA1, RRM1, ZNF217, GATB, ZNF462, MAFF, CCL19, OR1C1, RGPD4, RAG1, STOX1, KCNC2, ZFYVE26, DNTTIP2, LTBP2, SYT6, SIX1, SLC13A4, SLC35B1, GOLGA6L2, AGFG2, NDRG1, KIF15, EHMT1, RTN2, ZPBP, TSC2, NPHP1, COPS4, SEZ6, UFL1, GRAMD1C, OR5W2, VPS13C, RNF115, PLA2G6, KCNC3, INSRR, POLQ, SPATA20, RAI1, MEPE, HDAC10, PRDX4, COL4A4, MLH3, GPR137C, MMRN2, TRAPPC10, ITGAV, ARHGAP33, MAST3, RIMBP3C, CPLANE1, TRAPPC8, NCAPD3, RTN4, PTPRN2, ARHGEF10L, NBAS, SLC30A1, PRKDC, CEMIP, OR1F1, ARHGAP6, ARL2BP, KDM2B, ST8SIA4, SRCAP, HAAO, PSORS1C1, SIX5, AGXT2, ZBTB18, FGD1, ANKS1A, LTK, EIF3A, ATP6AP1, GPC2, CROCC, ZNF518A, C9orf78, DOCK2, MCF2L, HEATR5A, OR6C3, BRCA1, OR1L4, STARD9, PRAC1, ACIN1, FAM90A26, ADCY3, TREML2, UCN3, PPP6R1, PNCK, PRR14, WDR7, PDE4DIP, RIMS1, NDC1, COL1A1, TSPYL4, CTRL, MYOD1, PDE1C, ALPP, SLC27A4, ALK, CELF1, PTPRB, GBP4, NUP88, SLC1A3, CCDC14, ST7, LAMC3, FOXP3, OR8B4, TULP1, RIN3, DNHD1, CLIP1, CNGB3, EXTL1, CFAP65, ABL2, DLEC1, DCX, HGS, PLA2G10, SLC38A4, TRPM1, ENPP5, CNGA3, RIMS2, PRPF3, MGA, GBP6, CDH2, ARHGEF17, PPFIA1, HIPK1, KLB, PDE1A, LMTK1, ARL5C, ARFIP1, TENT4A, AFF2, CPSF1, ZNF318, RNFT2, ZNF536, LY6G5B, PEAR1, NAGK, SPEG, LIPG, NPAS1, LAMA4, SLF2, RILPL2, LAIR1, PAN2, HIRA, SH2D4A, ZRANB2, FLNC, CARD11, KIF23, SNTA1, KAT8, SNCAIP, ROCK2, NLGN2, MEOX1, SIDT2, NOL10, CDH15, WDR12, MUC3B, FAM90A10, MEIKIN, ATXN7, KRABD3, DOP1A, PIF1, OSBP2, CENPF, RBMX2, TRIL, SPECC1, NUTM2B, RGL2, PRRC2A, IRF3, SIN3B, HUWE1, DENND5A, PPFIA4, PPP4R1, CCDC69, MIA3, CYP26C1, TAPT1, DBNL, INO80D, PDPK1, CYTIP, DCAF4L1, TSPYL1, RIMBP3B, FANCG, HIVEP2, MDM4, TTC39B, OR1A1, TMEM67, SIK2, SPATA2, TIGD6, TFEC, MISP, DIAPH1, TPD52L2, GALNT4, FAT4, REEP1, TRIM66, RBP3, BAZ2B, IL12RB1, RBM11, TCIRG1, CDC42EP1, INTS13, MYO10, TFAP2E, EZH1, RFWD3, SHANK1, AGMO, BTBD7, TRARG1, DCAF1, STC2, ARPP19, BAG6, NCAPG, PPP4R3B, POLR3D, SLC4A1AP, SPHKAP, TSPEAR, ZNF613, OR1L6, CKAP4, GPX3, INPP5J, C6orf120, SHISA7, AMER3, HTRA1, ZNF624, RIMBP3, STX7, GPR22, CACNG8, KCNMA1, PHKA1, STARD10, APBB2, ZC3H3, AKTIP, CRACDL, RASGRP4, EZH2, BCORL1, ZNF292, SLC35H1, PLA2G4F, PRPF40A, SYNJ2, ASGR1, CLASRP, TAF2, SALL4, H6PD, AP5S1, BCL9, AGAP2, KCNH7, TRIM25, LURAP1L, ROR2, SPRY2, UBQLNL, C11orf42, DNPEP, SORBS3, PNPLA6, STAT6, PPM1D, VWA8, BCLAF1, MUC5AC, MFSD2B, SPEN, ADCK2, LMNTD2, SORBS1, PJA2, LAIR2, PABIR2, KCNC4, CPT1C, SCAF8, RPL27A, CRYM, KMT2A, GBP2, RPP40, HSF2, AVPR1B, ZZEF1, LACTBL1, SLC52A1, ENPP3, EPB41L1, OR5AP2, DKKL1, CCDC141, TAP2, TIMELESS, ETAA1, CMTR1, BIRC6, POU6F2, TLK1, CDH20, DCDC2C, SERPIND1, CEP170, PSG1, MRTFA, ZNF474, COL6A2, CROCC2, INSC, CSF1, ARPC1B, RAF1, UBE4B, FAM53A, OR4C16, CENPQ, DMGDH, GAA, LUC7L3, PPP4R3A, COL6A6, CYP4F3, SMIM29, POC1B-GALNT4, B3GNT9, NPAS2, SNX13, SCN10A, PCNT, PGLYRP4, SLC7A6OS, ATAD2, IGDCC4, LAMB4, TTC28, SYNE2, RIC1, ITPKA, CCNA1, LPO, SPAG8, OPN4, FYTTD1, COL4A2, CTCFL, CCM2, MYH8, ATP8B1, AK5, WT1, MYH2, VPS9D1, GPR39, SEMA5B, SRF, RYR3, MPL, STXBP1, KCNK5, KIF1C, CA3, RSF1, MYH7, CBY1, CD93, BRAF, EEIG1, SPN, POLG, ARSK, COL6A5, SCAND3, ATP11C, PIBF1, NEDD4, LYNX1, USP48, KRTAP27-1, TEKT3, SACS, CIZ1, KRABD2, ERMP1, CC2D2A, PLA2R1, PAPOLB, STK38, CORO7, CDK13, NOL8, AJUBA, FAM221B, PRCP, CHRNB4, ZNF507, GLS2, CMKLR2, FAM90A1, WNT1, CUL5, RETREG1, RETREG3, SHISA6, AJAP1, BLTP1, WDR13, OR4C5, EP400, B3GALNT1, C19orf25, DVL1, ARHGEF28, SCAF11, SSC5D, COMT, SLC6A9, PLEKHM1, HIRIP3, HMGCR, KCNU1, BAHCC1, DAB2IP, SPIRE1, CHTF18, MYH4, CHMP7, MAP3K19, TRAK2, CEP295NL, OBSCN, DCD, TMEM134, ARHGEF37, DDX59, MPZL1, DDX51, DOCK9, PLEKHH3, CCDC6, VASP, PLCH1, IL1A, ZNF652, GGT6, APOD, RGS14, GPR179, PPP1R3A, FBXL16, EXTL3, TANC1, MYO18A, NUTM2A, PACS1, FAM180A, CUL4B, NUP210L, TCEA2, CZIB, AFG2B, DLL3, FCHO2, MYH3, RGPD1, PCNX3, SMC5, STK38L, GBP1, MTFR1L, POLR3H, HMCN1, CFAP20DC, MAP3K13, SATL1, RECQL5, SNAI1, CASS4, SZT2, SPTBN2, OR1A2, MAP3K6, ZHX1, AGBL5, TCFL5, SIRPG, SACK1H, MECOM, CYBRD1, SMG1, PPFIBP1, USP24, RSRC1, ADAMTS12, NCKAP5, ABI3BP, NWD2, ANK3, WDR41, REPS1, WWTR1, TSHZ2, WDR97, GPRASP3, PPP1R12B, ARHGEF5, MMP21, ABCA2, RASIP1, HAMP, SHROOM2, RGS12, ARHGEF18, PSD2, LDHAL6A, ENTPD6, MTBP, RGPD2, PPM1K, XIRP1, PKN1, EMILIN1, PIAS4, ZNF281, NDST2, INTS2, GGA3, PABIR1, GASK1B, PHTF1, ORC5, NGLY1, FSBP, CSMD2, PBX4, ANKRD62, THRAP3, WAC, MICALL1, SRRM3, DCDC2B, EMC1, SNX18, FCRL6, SLC46A1, SIRT7, TET1, AMOTL1, RAD52, ALPG, CCNDBP1, MORC4, OR6Q1, SMTN, PHTF2, TEKT1, HDAC7, RPA1, OR14L1, STRIP2, GAPVD1, PRDM2, FAM53B, CPAP, KLF8, TNXB, NSD3, OXR1, AKAP13, SRCIN1, CDC26, SPAG5, TKTL2, UBXN2A, AMOT, CCDC158, FADD, C19orf47, AKNA, LAG3, USP53, ZCCHC17, ZNF395, NCK2, PPDPF, CCDC81, ARHGEF1, FAM90A8, SPANXC, PPP1R3D, PSG8, F5, GBF1, XRCC2, KCNJ14, KIAA0319, FANCC, ACKR1, ASH1L, TOPAZ1, TMEM121, EIF4G1, RASAL1, HTRA3, STXBP5, RELN, TMEM79, HECTD1, RTTN, NRDE2, TRIML2, PHLDB2, ATF7IP, TAS2R1, TSPOAP1, AKAP6, HECA, FAM131A, PDGFC, ATXN7L2, LATS1, CACNA1I, PPBP, ALOX12, PVRIG, FAM90A23, KDM6B, BBS5, ZBBX, INVS, ODAD3, ANKFY1, BSN, HEG1, ERCC2, DAPK1, TUBGCP3, NUP205, MBD5, ATP8B3, PLPP2, OR5AS1, TMEM121B, ASCC1, LRTM3, AHNAK2, NBEAL2, DAG1, LMO7, NGEF, N4BP3, RBMXL2, KNTC1, CHCT1, TIE1, CFAP61, CENPM, SNAPC4, ZBTB40, SIGLEC10, RNF19A, FRY, MICAL1, CCDC7, KMT2E, IWS1, RPS6, CFAP57, DMXL2, DNAJC5, SURF4, TEPSIN, SLC5A11, PPP5C, IP6K1, TTC5, SUCLG1, SASH3, NR4A3, TSPYL2, ZNF329, FAM53C, ARFGEF1, DNAH11, SCN11A, IP6K3, A2ML1, TRIP11, KICS2, TEP1, NLRP14, KCNC1, ARMC2, ZNF644, CHD5, TMEM270, RPGRIP1, GPATCH8, ODF4, GLI3, PI4K2B, TMTC4, PEX11B, AHR, EEA1, TRIM58, SLC25A43, RCL1, AMBRA1, RASGRF2, ZC3H18, RTL3, RBBP6, NOS3, GCN1, RTL9, FOSL2, IQSEC2, ADGRG1, MIB1, MYOM1, SCN5A, GBP3, SMCHD1, INPP5F, SAMD7, PPY, CACNA1D, ZSWIM4, OSBPL5, SRRM2, OR1N1, MAP3K10, HECTD2, KCNK7, RNF157, MCC, ROBO4, MROH6, CNTN5, CDT1, CCDC28A, STRC, ALPK1, HEPACAM, BBS1, KIF24, PLXNC1, OXER1, MYO15B, BNC1, CDC42BPG, NPAS3, PRR36, HIVEP1, MYOM3, FRAS1, PPP1R16A, DDX31, NUTM2E, MED26, RGPD3, C9orf50, BRD3, GLO1, FIRRM, FAM8A1, MC3R, CHFR, CBR4, DUSP23, APC, POLE, ZNF600, ZDHHC17

Column: 41598_2017_5960_MOESM3_ESM.xlsx-Supplementary_Table_3-Unnamed_159
Caption: kinase substrates from PhosphoSitePlus6, we generated high, medium and low stringency consensus motifs for **3**  Supplementary Table 3
Genes (194): ZNF320, ZKSCAN4, PHRF1, SFSWAP, ZSCAN31, ZBTB49, SUCO, ZNF429, ZNF679, AIRE, ZNF135, DEDD2, ZNF785, ZNF764, ZNF582, ZNF232, ZNF888, ZFP28, ZNF74, ZNF569, ZNF3, ZNF836, ZNF699, ZNF76, ZNF799, ZNF436, ZNF396, SRRM2, ZNF480, ZNF860, ZNF891, ZNF197, ZNF556, ZNF439, ZNF721, ZNF501, ZSCAN32, ZNF184, ZNF780B, ZNF559, HAL, ZNF774, ZNF616, YAP1, ZNF121, KLF3, YWHAB, AMOTL2, BCL11A, ZNF33B, ZNF585A, ZNF324, ZNF100, KIF23, ZNF28, SNAI3, ZNF322, ARL6IP4, ZNF846, ZNF852, ZNF672, SNAI1, ZNF101, ZBTB47, ZNF468, CDC26, ZSCAN2, ZNF486, SPEG, SP4, ZNF479, ABL1, ZNF701, ZNF665, PIAS4, ZNF692, ZNF808, ZNF629, ZNF182, EGR4, ZBTB39, ZNF250, ZNF146, ZNF844, ZNF560, ZNF407, ZSCAN25, ZNF765, ZNF845, ZSCAN29, ZNF441, ZNF597, ZNF484, YWHAG, ZNF236, ZNF157, ZNF660, ZSCAN16, RAB22A, BCL11B, ZNF8, UTP14A, ZFP37, ZNF761, ZNF695, ZNF311, ZNF205, ATOH1, ZNF613, ZNF546, ZNF33A, ZSCAN30, ZNF334, ZNF275, ZNF410, ZNF317, ZNF816, ZNF267, ERRFI1, BCL6B, ZNF835, ZNF562, AMOT, ZNF594, KLF12, ZNF500, ZFP2, ZNF177, FAM53B, ZBTB17, ZNF626, ZNF568, ZNF483, ZNF471, ZNF34, KLF8, ZNF652, ZNF497, ZNF324B, ZNF771, ZNF678, ZNF778, RSRC1, ZKSCAN5, ZNF430, REPIN1, ZNF354A, ZNF316, ZNF558, RTL9, LYSMD3, ZNF841, ZNF234, ZNF160, ZNF658, FHDC1, ZNF559-ZNF177, ZFP69B, ARMC2, ZNF358, ZNF48, ZNF585B, ZNF227, ZNF615, ZNF502, ZNF383, ZNF606, ZNF143, ZNF83, ZNF195, ZNF22, ZNF133, MYNN, CCDC171, ZSCAN21, ZKSCAN2, ZNF12, BBX, ZNF333, ZNF600, ZKSCAN3, ZNF77, ZNF850, RBAK, ZNF345, WWTR1, ZNF787, CDKN1A, YWHAH, ZNF251, KLF14, ZFP42, LRRK2, ZKSCAN1

Column: 41598_2017_5960_MOESM3_ESM.xlsx-Supplementary_Table_3-Unnamed_160
Caption: kinase substrates from PhosphoSitePlus6, we generated high, medium and low stringency consensus motifs for **3**  Supplementary Table 3
Genes (22): PSD, SMG1, VAV1, ITGA8, NEMF, TAMALIN, CLIC5, LCP2, HNRNPR, CC2D2A, FYB1, DOK2, DBNL, FXYD5, IMPG1, CEP350, TMC5, SACK1G, RPS6KC1, PYGO1, DNHD1, SH2D7

Column: 41598_2017_5960_MOESM3_ESM.xlsx-Supplementary_Table_3-Unnamed_161; 41598_2017_5960_MOESM3_ESM.xlsx-Supplementary_Table_3-Unnamed_162
Caption: kinase substrates from PhosphoSitePlus6, we generated high, medium and low stringency consensus motifs for **3**  Supplementary Table 3
Genes (5): LRRC38, ZMYM6, DSTN, CFL1, TYSND1

Column: 41598_2017_5960_MOESM3_ESM.xlsx-Supplementary_Table_3-Unnamed_163
Caption: kinase substrates from PhosphoSitePlus6, we generated high, medium and low stringency consensus motifs for **3**  Supplementary Table 3
Genes (31): CACTIN, SRSF7, NKAPL, ASXL1, MCC, NUAK2, MARK2, BRSK1, SIK1, MARK1, PAK1, PAK3, PAK2, PRKAA2, LOC102724428, NUAK1, SIK2, BRSK2, PRKAA1, MARK4, RGS9, CASS4, SKAP2, ZSWIM8, EIF2AK3, MGA, SNRK, ZNF281, MUC16, CLASRP, NFATC4

Column: 41598_2017_5960_MOESM3_ESM.xlsx-Supplementary_Table_3-Unnamed_167
Caption: kinase substrates from PhosphoSitePlus6, we generated high, medium and low stringency consensus motifs for **3**  Supplementary Table 3
Genes (60): TTN, PWP1, TUBB2A, SNX19, DYNC2LI1, ABL2, TTF2, CTTNBP2NL, PDE6A, SIRT3, NDUFAF1, ASH1L, TFAP4, TUBB4B, NPR2, LRRC24, GPLD1, SFMBT1, SRRM4, HAUS8, TUBB1, AGL, ZNF263, GRIPAP1, POLR1F, TUBB2B, SMC4, TPRN, HTR6, KCNQ4, PDE6B, CCDC88C, LRRC73, TUBB6, SPIRE2, BCR, ACVRL1, MBOAT7, TSBP1, TUBB4A, RGS1, MAST1, CASKIN2, EARS2, NUMA1, C2CD2, PODN, FOXC1, CABIN1, PAPOLB, MRPS6, ATP6V0A1, MTCL3, AFAP1L1, TUBB3, CHD5, MAN2C1, IFI16, TUBB, TUBB8

Column: 41598_2017_5960_MOESM3_ESM.xlsx-Supplementary_Table_3-Unnamed_168
Caption: kinase substrates from PhosphoSitePlus6, we generated high, medium and low stringency consensus motifs for **3**  Supplementary Table 3
Genes (59): SKAP1, TRAT1, GRIK5, NBPF15, NCOA7, NAV2, ATF6, DSCAML1, SIN3A, DOK2, MAP3K5, JMJD1C, OPCML, CD300A, SEMA7A, KDM1A, NRL, DACH1, LYSET, PIK3C2A, MUC12, ZFR2, ADCY9, PNISR, TCF25, PLK4, PAG1, KIF26B, WFIKKN1, TRIB1, ADCY4, DBNL, CNKSR3, LARP4B, MYCBPAP, HOXC10, KIF26A, NEMF, TTN, FAM168B, DAAM2, ZNF474, ADGRG4, ARHGAP42, ARRDC3, OTUD7B, OTUD7A, SIRT2, RBM10, DACH2, ZDBF2, HIGD2B, BCAR1, CNKSR2, ACCS, MUC16, CATSPER2, MGA, TUFT1

Column: 41598_2017_5960_MOESM3_ESM.xlsx-Supplementary_Table_3-Unnamed_169
Caption: kinase substrates from PhosphoSitePlus6, we generated high, medium and low stringency consensus motifs for **3**  Supplementary Table 3
Genes (15): PGA5, CNTROB, TEKT3, RADIL, SOWAHA, MICAL3, PGA4, PHC1, SMTNL2, SPEG, HSD17B8, SYDE1, CDK18, DENND2B, PGA3

Column: 41598_2017_5960_MOESM3_ESM.xlsx-Supplementary_Table_3-Unnamed_171
Caption: kinase substrates from PhosphoSitePlus6, we generated high, medium and low stringency consensus motifs for **3**  Supplementary Table 3
Genes (1548): NEDD4L, HTT, MCHR1, POMGNT1, ZNF565, PHTF1, ACD, FANCB, SYT12, PPP1R3A, FAM53C, LRRC28, FEZ2, ECHS1, BRD10, PGR, PPP4R3B, ZNF594, RPS6KA3, WNT1, MACF1, DNAJB6, LRRC26, PDCD11, PCDHA4, NBPF11, KCNA10, TFAP2D, TANC1, FANCM, ANKIB1, RTL8C, ARMC5, SMARCA5, PODXL, DACH1, PYHIN1, DPT, KRT13, BICDL2, MYOM1, MYT1, OXER1, SORBS1, SEMA6D, CACNA1C, ZNF358, SHANK3, RAD51AP2, AHRR, CFC1B, NKX1-2, UNC79, SPHK2, DNAJB4, LCOR, MTUS1, OR4C45, BCAR1, PNPLA3, KIAA1549, MAST2, PDLIM1, NBPF3, DMBX1, MYO15A, HORMAD2, PLCE1, MTCL1, SLC10A5, RYR2, MYO18B, IGSF3, EXOC3L4, FILIP1L, ZNF440, SASH1, FBXW10, PCDHA8, TTC7A, BNC2, FAT1, ANKRD44, GBF1, ZNF888, TARBP1, ADGRG6, GSDMA, PRMT2IP, HRH4, PPP1R13L, MUTYH, POLM, TLK2, PDE12, AVL9, NCKAP1L, CLEC16A, GNPTAB, EIF2AK3, ATAD2, RETREG2, NCR3LG1, NYX, DNAJB1, MAPK13, TMOD4, MAGEC1, GRAMD1A, DTX4, PTPN3, ZNF438, ARHGEF12, HBG2, AQR, PSTPIP1, TUBE1, RTCA, HACD4, ADRA2B, TRIM26, NDRG3, DTNB, RPS7, TBL1XR1, PRPH, TPP1, TP63, CELSR3, IGDCC3, TNKS, LILRB4, DGLUCY, IGSF9B, SYNPO2L, SQSTM1, IQCE, PHF20, SRCAP, KLHL38, EFCAB12, HMGCR, ERMARD, OR5H6, CLMN, CCN4, C11orf42, EIF4B, ZHX2, LMF2, EMSY, PTGER1, TLK1, SOX4, NBPF9, MMP1, CSRNP3, BRCA2, WDR7, FUBP1, ALMS1, MSH3, KDM5D, ARHGEF26, LMX1A, RUNDC3B, GOLGA6L6, E2F1, SPATA31G1, AFG2B, CRAMP1, STT3B, PIPOX, DESI2, TMEM37, ABCA4, BRWD3, TANGO6, GLT1D1, COG6, NBPF14, LRBA, LRRC25, TTN, TFDP2, TSPAN12, SLC24A1, MEIS2, TGFB1I1, TUT1, FGF19, APBB1, PAPOLG, ABCA1, MLLT1, HACL1, ATP1A4, BCOR, PI4KB, NUP214, MAN2B1, VGLL4, MAP7, TNFAIP3, USP29, KIF11, MANEA, NPIPA5, DENND3, E2F8, ZC3H12B, NUP155, LRTM3, LRRN4, SEZ6, AKAP11, SREBF1, FAM53A, TTC9C, DEFB129, TRIM6-TRIM34, MED15, TBC1D14, C2CD2L, KMT2C, NELFE, CDON, NBEAL2, CCDC18, ATP2C1, CDHR2, ZFP41, CWC25, TSC1, SEZ6L, SLC12A2, TONSL, KCNT2, PCDH18, NLRP1, ITGA5, COG2, OCSTAMP, PCDHA10, PPP1R9B, TAF15, LRP4, TDRD1, SFSWAP, CHI3L1, SCFD2, CHFR, SLC75A1, NYNRIN, ZC3H13, ATP13A5, SPECC1L, RGR, KIF18B, GPBP1L1, LILRA2, HINFP, LRRFIP2, STARD8, ZBTB10, C6orf52, AHCYL2, HDAC10, LRRC40, MAST1, GGT6, PRR12, CTSK, MMP13, MYO1H, DNAJC16, HLA-DMB, SLC22A31, MEPE, FSIP2, C2CD4B, SLC12A1, PLCXD2, BAIAP2L2, MVD, COG1, FAM81A, DNAH5, SEC24B, CNNM4, MTNR1B, KCTD9, PPIB, CDT1, RUNX3, APC2, GDF6, KCNN3, BRSK2, GJA5, RNF146, DLGAP3, CILK1, ABCC3, AHCTF1, IVL, RNF213, MYH6, NPLOC4, MYO10, TNFRSF8, WIZ, NSD2, SLC27A1, ABCC6, DDX11, KCNA6, TTC28, PPP6R1, NUP188, OSBPL7, PTK2, GPR156, NPIPA3, VWA5B1, CSF1, CIB4, VAX2, MYCN, PSMA3, SARDH, CCDC144A, ZNF557, MYH15, CHD2, AIP, UFL1, DSP, CUL7, SIK2, HBE1, NUDT13, MMP7, DYNLT2, PRPF8, TDRD7, PROB1, GARNL3, FASTKD4, ICA1L, TRAPPC3L, RIOX2, AHDC1, SHISA6, RAPGEF5, APBB3, SYNE1, ALPK2, EXO1, C2orf80, CUL9, CSNK2A3, ZNF44, TREML4, WDR59, CHAT, REXO1, TMEM259, MAP4K5, COPS4, ARHGAP21, ZNF483, CLUL1, FBXO3, SEPTIN4, LARP6, KIAA1614, MYO5A, CABIN1, PTBP1, GAS6, CDC42BPB, PPP4R2, RIN2, C3orf70, ZNF334, BDH1, RNF123, JAK1, IGHMBP2, MAP1A, SHF, CDHR1, LOX, BCL11A, TFAP2E, PKP4, MECOM, AGBL2, MPI, ARHGEF5, SEMA3D, LAIR1, LIPE, HIVEP2, SIM1, ZNF528, ZNF518A, ARFGAP1, LRRC9, MID1, PLEKHA5, CHEK2, CDK12, FMO3, DNAJC11, LRRC8C, AKIRIN2, UBN1, ALDH7A1, CTIF, ELK4, DHX36, MSTO1, HPS4, HELZ, PYM1, OSR2, SALL1, QSER1, PLEKHG4, GMIP, DENND6A, TBX20, TRPM8, CEP97, NACC2, WHRN, ADAMTS4, PALM, INSC, TPD52L2, NCKAP5L, ABCA13, SYT13, SNRPA1, HAS2, RASGRP3, CPAMD8, CDK5R1, AGAP4, PACSIN2, EMX2, MUC12, CCNL2, FCHO2, TRIL, MYH2, FCRL1, NBPF15, MTMR12, UBAP1L, GOLGA6L1, CCER2, LRP1, CSNK2A1, PPCDC, AP5B1, C16orf46, AGAP9, ADRA2C, ASNSD1, BNIP3, GLIS3, IPPK, PIK3C2A, MUC16, CTNNA3, CENPC, XPO7, KLF13, IL11, HNRNPK, SCRN1, STON1, PHLDB2, NFKB1, WDR90, ATP6V0D2, SEL1L, USP21, STOX2, KIRREL2, DOP1B, MCCC1, TRPM2, HECTD4, SCRIB, PDE4DIP, FANCI, CAMSAP3, ATG14, DRD1, COL22A1, CDH26, SACS, TASL, ATRX, RYR3, NUS1, TBPL2, AVIL, CSF2RB, ARHGEF15, PIM1, CCNH, ZNF391, FIGNL2, ING4, RPP30, BCL2L13, EIF4G1, MAGEE1, APOB, GNB5, ADRA2A, LRRC38, DSC2, KLF10, ANKAR, ZNF394, ARID1B, TBL1X, JMJD1C, NEO1, NOL10, MEI4, YRDC, ZFR2, PMEPA1, SAMD9L, CCDC87, SPCS3, HVCN1, COL7A1, AK9, LIN54, NAPRT, HMGCS2, KCNG3, CIMIP5, FHOD1, HSPB7, QRICH1, ITGAM, MTREX, AFTPH, NPHP4, TFAP2B, MUC19, ATOSB, REV3L, MUCL3, EXPH5, PCDH7, TTC39B, FUS, NEK9, TRIM42, EEF1G, LILRB1, PRPF38A, ZFHX2, LPIN3, ARHGEF28, FOXM1, TCN2, ZNF470, THRAP3, PLAA, MYH9, GALNT15, GIGYF2, BLTP2, PHF13, CATSPERB, NKX1-1, NPIPB4, PSIP1, NUMA1, PLEC, AARS1, ORMDL2, SLC27A5, FBRSL1, TEX15, AXL, SLCO1C1, TMCO1, VWA2, FAM222B, CRACR2A, DNHD1, CTSF, GON4L, MORF4L1, KLHL29, LPCAT1, CDCA3, GIPC1, PCDHAC1, MARK3, C2orf81, DAZ4, NVL, ZNF600, KCNE5, ARSL, CAND2, HAUS8, USP25, PDXP, CNOT12, ZNG1A, DOK3, DIP2A, GABBR2, AKAP13, CFAP47, HPS1, MED21, UNCX, RLF, GTF2H1, HECTD2, GSE1, TMEM82, NOX4, SIGLEC12, UNC80, PELI1, UGT3A1, ZNF697, NPHP3, INSYN2B, PKP3, KCNA7, MUC5B, NOTCH4, SGSM2, TOX4, TAF4B, CPNE1, RTN4RL2, CD320, CDK5RAP2, TRPV5, ZNF395, SPAG5, NRARP, BNIP5, SETBP1, MAP3K2, EXTL3, LAMA1, GREB1L, DMPK, COL1A2, NUDT12, ADGRB2, AMDHD1, TOGARAM1, ANKRD53, TBX2, KIAA1328, RNPS1, EVX2, SPATA31F1, TSHZ1, PAX5, SETD3, CYP20A1, DTL, ANK2, GAL3ST4, ANGEL1, CEP295, TJP2, SIPA1L1, STAG3, USP24, DLG5, WASHC2C, CTSL, SMARCD1, RIPK1, GSDMC, NAV1, TULP4, SRSF2, SLC20A1, WDR46, AFF2, TEAD3, TCF23, FARP2, DOCK7, MYO5C, ADAMTSL4, INTS2, PREX1, ABCA12, PCDH15, SECTM1, INVS, BICRA, KDSR, TBXA2R, ANKRD36, FERD3L, UBA3, MON1B, PLCL1, RCBTB1, ANKRD12, CCDC88C, TJP3, SNX19, RICTOR, ENTR1, RHEB, CNGA1, ATP2C2, TDP1, FEM1A, LRRTM3, ARHGAP9, DQX1, COPG1, TRAPPC8, SYNRG, JMY, SRCIN1, HOXB6, ARHGEF11, DISC1, ICE1, CCL3, ITGB7, RAVER1, PANK1, PIEZO2, CPA1, TRPC3, ARAP3, SEPHS2, CSNK2A2, A2M, SCML2, PLEKHF1, TRIM58, CD1A, NCOR1, MED13, KCNA4, SHARPIN, HGSNAT, YLPM1, RGS1, ITGAX, ERAL1, PITPNM3, LAMA4, TEKTL1, ABCA7, TENT5C, NT5E, EIF2AK2, PSMD11, AFF3, TCOF1, BAZ2A, TOX3, WEE1, ADGRF3, SEZ6L2, PLA2G4A, MYH13, PUM2, KRT10, PWWP3B, TRAPPC14, TASOR, PPBP, SLC22A17, MALRD1, HIPK1, TAS2R8, PAX8, IFT54, CC2D1A, ADAM2, ARHGAP17, PLEKHG5, TRPC5, MUC4, PKP1, ARHGAP45, ZNF501, AGAP6, HIP1R, KIF3C, PCARE, ACADVL, UQCC3, KLF14, SLC24A2, LRRC19, NAIP, RECQL5, CKAP5, RAB3GAP1, NAV3, EVPL, MYO3B, KCNA5, ZFHX3, FIGN, CATSPER1, PELP1, TRIP11, ITPR3, TENM4, MAP3K11, HEATR5B, ZNF280C, OSBPL8, AMPH, MAST4, ZNF830, PCDHGB3, MIIP, MRPS5, SPTBN1, MYH3, KMT2D, CLIC6, ZYG11B, HSD17B2, MTBP, TRPC6, BMX, PRRT4, MPL, RNF214, AREG, POU2F1, TJAP1, MSANTD2, OR13A1, ANKRD16, PLXNB1, ARHGEF18, DZIP1, HIPK3, C12orf56, LAYN, OBSCN, RANBP17, VPS39, TNFSF12-TNFSF13, COL11A2, TNFSF12, HECW1, ENG, TET3, TACC2, EPS8L1, PASK, CACNA1E, FOXD3, NAV2, GOLGA6L22, RNF225, ABCA2, VPS72, KIF14, KALRN, FOXN1, IGSF10, MVP, CDH12, CNTRL, CABCOCO1, ZNF180, LCT, ARHGEF2, ZFP36L2, TTI1, ESPN, DSE, XRCC2, TACR3, KRABD3, RAPH1, KCNA2, NBEA, FBXW10B, RMND1, ATG16L1, CCDC62, LMTK3, NSUN7, ZBTB39, YKT6, ZNF652, CIMIP4, MCM5, ATN1, BICC1, CITED4, RORC, IQCC, HCN4, CACNA1F, LYST, IGFBPL1, PIWIL1, NPIPA7, CLIP1, EXTL2, VAX1, FOXC1, BCL3, ATP2B3, SPATA31D1, SCAF1, SPAG9, EEA1, JPH4, CD2AP, PIGP, PPP1R9A, DNAH2, ATP1A2, NPIPA2, SRRM1, CIROZ, UBAP1, BCAR3, NHSL2, KCNA1, PARVB, CBY2, CDKL5, URB2, NISCH, ARMC7, ADAMTS10, MAP3K6, PHRF1, HBG1, RBM14, TTC7B, BCHE, TBC1D9B, CCDC33, EGFL6, RBP3, PCDHGB6, PHACTR2, MYH8, CACNA1B, SPZ1, ANAPC4, RB1CC1, SMARCAL1, MLKL, KRT27, PRUNE2, WNK1, PERM1, ABCC1, NPIPA1, PPP1R18, ARRDC5, C4A, FAM13A, VPS13A, GDPD2, NOTCH2, HIVEP3, LCP2, ABCC5, PTPN7, SNCAIP, SRRM2, MUC5AC, GARIN3, PRAP1, DIP2B, JARID2, NBPF20, ARRDC3, WIPF1, GCN1, PPP1R36, CFAP410, POU6F2, TDRD15, DCAF5, ASIC4, PROSER1, BLM, MYO3A, GLRA1, SLC9C1, MAVS, CCDC6, AKAP9, RIOK2, NLRP6, MPDZ, SOX21, ASH1L, ARFGEF2, PHYHIP, MAPK6, LPA, IFT172, FBXO42, MACIR, THSD7B, SLAIN1, ERICH6B, CMYA5, STARD3, TRPC4, FHIP2A, TP53, USP38, HPGD, TDRD5, NFE2L2, PIGA, SNX33, PLA2G4F, ASB2, WDR62, OXSM, TEX28, SGIP1, SPATA18, INPP5F, TTYH1, TBX3, TRIM28, ZMYM6, PITPNM2, N4BP2, FUZ, PLVAP, TMPRSS12, NBN, AOAH, AMTN, NEURL4, UNC13B, MAP3K4, DNAH14, S1PR5, SIM2, CNKSR2, IKZF4, LMTK1, RASAL2, MMRN1, AHCYL1, CYP3A7-CYP3A51P, RBM15, RAI1, DNAH7, RNF112, VPS13C, SNX13, KIAA1549L, UNC45A, SLC25A36, UBXN1, MYH7B, TH, PIK3R3, TMEM132E, GJE1, NUP153, PDZD2, CLASP1, BLTP1, MAGED2, CHD7, EPC2, LONRF1, WASF1, BIRC2, CSTL1, ZNF540, RAD51B, ABCB5, CCDC40, UIMC1, AMBN, MAP3K19, MRC2, ARHGAP31, GABRA2, CGN, TGM2, PEX1, ZNF169, ZNF197, AZIN1, TRIP10, NSDHL, STIL, SPG11, PIP4K2C, HFM1, CLK3, WNK4, MAP3K21, HIP1, ZNF502, TEX14, WDR87, PRUNE1, CCDC177, MBD1, UBA1, ZPR1, SNAPC4, CPA4, SYNGAP1, HEATR5A, CTTNBP2, ZKSCAN3, ATP13A4, TMC5, CKAP2, FBXO30, ATP2B1, KLF12, VANGL1, TRPC4AP, PFN4, TLCD2, NBPF26, GOLGB1, VAC14, HIBADH, SIN3B, ZNF7, GOLGA4, BRPF3, TDRD6, DTX2, ACTL8, CNTROB, HNF1A, KBTBD7, NPIPA8, HIF3A, IFNGR2, RNF185, TOM1L1, PCDHB1, CPT1B, NUP93, ANKRD6, STKLD1, UNC13D, ITGB6, PARN, HIVEP1, FRMD3, NOVA1, CFAP46, TNRC6C, ERO1B, PCNX3, KCNG4, OR2L13, TNS1, SRFBP1, PRRT3, SPATA4, ALOX5AP, KIF4B, CAMTA1, SOX13, C2CD5, NPHP1, TLR10, ZNF320, C21orf58, SULT2A1, CLC, NOM1, RSF1, NBPF19, ZNG1F, VPS13B, NUP210, ADCY2, CROCC, ACADL, NKD1, LARP4B, SLC25A35, LDLRAD4, AGAP3, KIF27, DISP2, PHETA1, UNKL, STXBP4, MUC20, DOCK10, LAMB2, KIAA1217, ZNF274, RELL1, ARRB2, ATPAF2, CNTLN, HDAC6, BIRC6, CEP170, SH3PXD2A, SYNM, GPR174, MYO1B, PEX5, BBS1, ADRA1B, LEUTX, LCN1, DEPDC1, DEUP1, PEX6, MMS19, ZNF41, USP33, CLSTN2, ARHGEF35, CHODL, DAZAP1, CNOT1, ZNF558, CUX1, COBLL1, PALS1, GOPC, MLX, INTS3, RP1L1, PKN1, SRXN1, RINL, WWTR1, ASPSCR1, KIF23, DNMT1, PPIP5K2, ADAMTS12, ABCC11, TBCK, KLC2, KIAA0319, RBM34, TBL1Y, PDE8B, REV1, ZNF544, PHKA1, NCAN, FAM131A, FOXI3, ALS2CL, DMRTA2, SH3KBP1, LRRC53, CHAMP1, UNG, CDC27, VPS11, PEDS1, SEC16A, MAP3K20, INPPL1, SNX14, PCSK9, TICAM1, ZZZ3, FCHO1, CHST3, IL15RA, MMP8, DUOX1, FIGNL1, ZNG1B, CFC1, HGS, PRRC2C, NCOA7, CCDC141, PAX2, FAM199X, KCNA3, GIPC2, ERCC6, ASXL3, PLPPR4, HEATR1, C4B, FARSA, PLA2G3, TMPO, ANKS1A, ISLR2, ROCK1, TLCD4-RWDD3, GFRA3, ZFP28, TTLL10, GPRIN2, ANKRD49, RLIG1, KCNH4, FAM117B, TTYH3, SZT2, PIMREG, S100A12, PEDS1-UBE2V1, NHS, CDCA7L, ARHGAP5, EFNA1, RND1, KIAA0513, MAP3K8, RNF17, ADAM12, KIDINS220, MAPT, TREM2, AGAP5, SOHLH2, HUWE1, BSN, TP53BP1, KCNC2, OS9, NNMT, CNTNAP5, ZC3H6, GRHL2, MRTO4, SEC63, CPE, TCF4, IST1, DZIP1L, MICAL2, MYCBP2, BMS1, PCDHA5, TNS3, UTRN, PSRC1, FAM13C, ANGPT4, RPS6KA1, MTCL2, ASB15, TAAR5, ZNF318, MTMR11, SLC12A3, KRT40, CYP3A7, LATS2, ZSWIM2, PNPLA1, ATP6V0D1, AQP10, KIF4A, SLC13A4, LTB4R, DNAJB5, PCDHB14, FCRL2, RAB41, FBLN2, KDM5C, ATP7B, ASB17, LINGO2, PRRC2B, KIZ, MAP3K5, ADGRG5, PHF2, TTC3, ZNF324, CHD6, GLS, CCDC57, KBTBD6, DST, MITF, NUCKS1, STK17B, POLR2D, TOX2, CSPP1, ZFPM1, SNX18, GPR153, C2CD4D, EGFL7, HPSE2, BCR, LRRD1, PNISR, UNC13A, LRRIQ1, ATMIN, DBF4, PUM1, RYR1, DYNC1I1, CLTCL1, CAMK1D, TTLL6, KCNK4, TSC22D3, PAK3, MYH7, VSTM2B, LY75, CLEC4F, SEMA5B, NCOR2, PTPN21, RPS6KA2, TOPORS, NUP42, ADGRG4, RGS12, TDRKH, DLX4, NACA, ZNF449, PROM1, NBPF10, BORA, TMEM179, MCTP2, NBEAL1, MYO1D, DMXL2, URB1, HUNK, ISM2, PARP9, SPTBN4, SSC5D, SMG1, SYNE2, KRT26, ATOSA, FHIP1B, TSTD1, OSBPL6, SMAD4, CACNA1A, IL18R1, GLI3, PLCH2, TIAM1, DAZ1, SLC39A5, VWA1, NCAPG2, ZFYVE28, PLEKHM3, AATF, AOC3, STARD9, TESPA1, DCUN1D5, TSHZ3, DNAH1, TXNDC11, ST14, PTPN13, AARD, ADAM15, DLL3, CLCA2, PPP1R26, AKAP6, KDM6B, OTOF, TTBK2, TAF2, YAP1, AEBP1, ZNF827, PRKCG, CASP2, TBC1D9, SIN3A, CPAP, MERTK, ANKRD36C, ANKRD31, PCLO, ZFHX4, EGLN2, NBPF1, ATP8A1, DDX10, RIC8B, ARNT, NBPF8, BIRC3, PNPLA7, ACAN, SKOR2, FAM3C, DPY19L2, MUC22, TMEM38A, C2orf76, ATF7IP2, HOOK3

Column: 41598_2017_5960_MOESM3_ESM.xlsx-Supplementary_Table_3-Unnamed_172
Caption: kinase substrates from PhosphoSitePlus6, we generated high, medium and low stringency consensus motifs for **3**  Supplementary Table 3
Genes (78): CCPG1, DUS1L, OR52B6, SLC18A3, QRSL1, CYP3A43, C6orf118, LILRB5, GRN, KMT2B, SLC46A2, UBASH3B, PCDHAC1, ARHGEF40, ADAMTS1, SLC5A4, ZNF367, FBXW9, ADAMTS9, CLPX, OR52I2, FMR1, CNTRL, ALDH1A1, DCX, MNT, MEI1, MTMR6, PCNX3, KANK1, VCL, MAP2, MMP11, MYO18A, ABCB4, AIFM1, CNKSR3, MAPT, KIF24, MAP4, OR56A4, NEB, SH3D19, AVPR2, CELSR3, DHCR7, NCR2, OR52J3, DLEC1, OR56A3, MYCBP2, ANKEF1, URGCP, OR52I1, MMAA, STIP1, SEZ6L2, TRIM28, MKS1, MAP3K1, METTL26, DUSP1, OVCH1, GANAB, RMP64, MTOR, MAP3K13, RASA1, ENG, LONP2, CD320, BRAF, ARFGEF1, AASDH, IFNAR1, ABCB1, OR52E5, SUCLG1

Column: 41598_2017_5960_MOESM3_ESM.xlsx-Supplementary_Table_3-Unnamed_173
Caption: kinase substrates from PhosphoSitePlus6, we generated high, medium and low stringency consensus motifs for **3**  Supplementary Table 3
Genes (139): MAP2, BRD1, SLC7A4, GAREM2, COL18A1, WWC3, CDY2A, INTS12, JMJD1C, HDAC5, RALGAPA1, ZGRF1, PFAS, BLTP1, POPDC1, ARHGAP1, CDHR1, KIAA0319L, ATXN7L1, LIMCH1, TBC1D28, PIK3AP1, SLC38A12, PKDREJ, SRSF2, MAPT, MACC1, ZNF608, ZDBF2, RNASE4, ZNF512, FAT4, PNISR, BRD3, KIF20A, RAP1GAP2, SLC22A25, FAM227A, FOXC1, RHOT2, LARP4, SATB2, R3HDM1, CHEK1, FLG, WDR76, SRPRA, ITPRID2, CACNA1G, BRCA2, UBE2J1, ANKS4B, HDAC7, BAIAP2L2, FLG2, FEV, TCOF1, MEIOSIN, HDAC4, SRRM2, CRTC2, DLL3, PEX1, DNAJB12, UTP14C, CEP89, ADGRB3, TET1, MLLT3, ZNF423, MBD5, RBSN, PALM3, DRICH1, WWC2, ATP10B, ALPK3, TKT, CHD9, POM121C, KIF19, PER2, NEURL1, APC2, ABL2, MUC16, MTMR4, RNF214, AKAP17A, ELF1, SRRM4, MROH7, BTBD2, AMBRA1, CDC14B, TANC2, STAT3, ITPKA, EHMT2, CDSN, MPHOSPH9, TGIF1, AZIN2, TBC1D4, STXBP3, SPEN, PGM1, SETD5, POM121, HDGFL2, PGGHG, ROBO4, APC, PCDH11Y, CDK17, SPARCL1, REM2, IQCN, ATOSA, SATB1, UTP14A, PGM5, CACNA1C, DAXX, AMN1, PPARD, CDC25B, MICALL1, HDAC9, SEC16A, SBF1, NEURL1B, FRMD4A, ZNF827, PCDH9, MAP3K11, RAB11FIP2, GEMIN5, PPP1R26

Column: 41598_2017_5960_MOESM3_ESM.xlsx-Supplementary_Table_3-Unnamed_174
Caption: kinase substrates from PhosphoSitePlus6, we generated high, medium and low stringency consensus motifs for **3**  Supplementary Table 3
Genes (5): CDC25C, PPP1R2, MITF, CRTC3, CRTC2
